Source: Rummagene, which extracts columns of genes from supplementary tables. Genes are given as human symbols even where the study used another organism, and not in the table's order.

Genes (1683): A2ML1, AADACL3, AADAT, ABCA12, ABCA4, ABCA8, ABCA9, ABCC12, ABCC9, ABCG8, ABI3BP, ACADL, ACCSL, ACE2, ACMSD, ACOT12, ACOX2, ACR, ACSBG2, ACSM2A, ACSM2B, ACSM4, ACSM5, ACTC1, ACTL8, ACTN2, ADAD1, ADAM11, ADAM12, ADAM2, ADAM32, ADAM7, ADAMTS12, ADAMTS14, ADAMTS18, ADAMTS20, ADAMTS8, ADAMTS9, ADAMTSL3, ADCY10, ADCY2, ADCY6, ADCYAP1R1, ADGB, ADGRB3, ADGRD2, ADGRF1, ADGRF5, ADGRG2, ADGRG4, ADGRG6, ADGRL2, ADGRL3, ADGRV1, ADIG, AFAP1L1, AFP, AGBL1, AGBL4, AGR2, AGXT2, AHRR, AHSG, AICDA, AIF1L, AIPL1, AK7, AK8, AKNAD1, AKR1B10, AKR1C2, AKR1D1, ALB, ALDH1A3, ALDH1L1, ALDH1L2, ALDH3A1, ALDH7A1, ALK, ALKAL2, ALLC, ALPG, AMBP, AMER2, AMHR2, ANGPTL2, ANGPTL7, ANHX, ANK2, ANKFN1, ANKRD18B, ANKRD29, ANKRD33, ANKRD34C, ANKRD53, ANKRD62, ANO1, ANO2, ANO4, ANTXR1, ANXA13, AOX1, APLN, APOB, AQP2, AQP4, AQP6, AQP8, ARFGEF3, ARHGAP28, ARHGAP36, ARHGAP40, ARHGEF15, ARHGEF16, ARHGEF25, ARHGEF38, ARID3C, ARL5C, ARMC9, ARMH4, ARNT2, ARR3, ARSF, ARSH, ARSL, ART4, ASAH2, ASAP3, ASB11, ASB9, ASIC2, ASPN, ASS1, ATP10B, ATP13A5, ATP1A2, ATP1B4, ATP5MJ, ATP6V0A4, ATP6V1B1, ATP8A2, AXDND1, B3GALT5, B4GALNT1, B4GALNT2, BARHL1, BARX2, BATF2, BCAS1, BCL2A1, BCL6B, BCO1, BDKRB1, BDKRB2, BEND6, BEST3, BHMT, BHMT2, BMP7, BMPER, BMPR1B, BNC1, BPIFA1, BPIFA3, BPIFB1, BPIFB2, BPIFB3, BPIFB4, BPIFB6, BPIFC, BRDT, BTBD16, BTN1A1, BTNL2, C10orf53, C10orf90, C12orf56, C13orf42, C16orf46, C16orf82, C18orf63, C19orf81, C1QTNF7, C1orf226, C1orf87, C1orf94, C20orf203, C22orf23, C22orf42, C2CD4D, C2orf72, C3orf70, C4BPB, C6, C7, C7orf57, C8A, C8B, C9orf152, C9orf43, CA10, CA12, CA5A, CA7, CABP1, CABP2, CACHD1, CACNA1B, CACNA1C, CACNA1S, CADM3, CADPS, CAGE1, CALB2, CALCA, CAMK1G, CAMKV, CAP2, CAPN11, CAPN13, CAPN14, CAPN6, CAPN8, CARD16, CASQ2, CASR, CATSPERD, CATSPERT, CCDC158, CCDC190, CCDC197, CCDC27, CCDC3, CCDC33, CCDC38, CCDC40, CCDC60, CCDC63, CCDC68, CCDC80, CCNB3, CD163L1, CD1E, CD207, CD276, CD300LG, CD5L, CDC20B, CDC45, CDCA2, CDCP2, CDH11, CDH12, CDH13, CDH16, CDH17, CDH3, CDH5, CDH6, CDO1, CDSN, CDX1, CEACAM20, CECR2, CELA2A, CELA2B, CELA3B, CES3, CES5A, CFAP107, CFAP144, CFAP206, CFAP20DC, CFAP263, CFAP43, CFAP52, CFAP57, CFAP61, CFAP65, CFAP69, CFAP77, CFAP91, CFB, CFI, CGNL1, CHDH, CHGB, CHIA, CHL1, CHRDL2, CHRM4, CHRM5, CHRNA5, CHRNA7, CHRNB3, CHRNB4, CHST3, CIB4, CIBAR2, CIDEA, CIMAP1A, CIMAP1C, CIMAP3, CIROZ, CKM, CLCA2, CLCNKA, CLCNKB, CLDN10, CLDN14, CLDN18, CLDN19, CLEC4D, CLEC4M, CLIC6, CLMP, CLSTN2, CLUL1, CLXN, CMPK2, CMYA5, CNBD2, CNDP1, CNGA1, CNGA2, CNGA3, CNGB3, CNKSR3, CNTN2, CNTN3, CNTN4, CNTNAP4, CNTNAP5, COBL, COL11A2, COL12A1, COL13A1, COL14A1, COL15A1, COL16A1, COL1A1, COL1A2, COL21A1, COL22A1, COL23A1, COL24A1, COL25A1, COL28A1, COL2A1, COL4A1, COL4A5, COL4A6, COL5A1, COL6A3, COL6A5, COL6A6, COL8A1, COL9A1, COX16, CPA1, CPA2, CPA4, CPA6, CPEB1, CPN1, CPNE4, CPS1, CRB1, CRIPTO, CRNN, CRX, CRYAA, CRYAB, CRYBB2, CRYM, CSF3, CSMD2, CSRNP3, CSRP2, CST9, CSTA, CTCFL, CTNNA3, CTSV, CTTNBP2, CXCL12, CYP11B1, CYP11B2, CYP19A1, CYP1A1, CYP26B1, CYP27B1, CYP27C1, CYP2E1, CYP2F1, CYP39A1, CYP3A4, CYP3A43, CYP3A7, CYP46A1, CYP4A11, CYP4A22, CYP4B1, CYP4F11, CYP4F2, CYP4F8, CYP4X1, CYP8B1, CYS1, DAB2IP, DACT3, DAO, DAW1, DCC, DCDC1, DCDC2, DCDC2C, DCLK1, DCLK3, DCT, DCX, DDAH1, DDC, DDR2, DDX25, DDX4, DENND2B, DEPDC4, DEUP1, DGKB, DHRS2, DIO1, DIO2, DIPK2B, DIRAS2, DISP3, DLG2, DLGAP2, DLL4, DMBT1, DMC1, DMGDH, DMRT1, DMRT2, DMRTB1, DNAH10, DNAH12, DNAH14, DNAH2, DNAH3, DNAH5, DNAH6, DNAH8, DNAH9, DNAI1, DNAI7, DNAJB13, DNAJB8, DNAJC5G, DNASE1L3, DNER, DNMT3B, DOC2B, DOCK1, DQX1, DRC11, DRC11L, DRC3, DRC5, DRD1, DRP2, DSCAML1, DSG1, DSG2, DSG3, DSG4, DUOX2, DYNC1I1, DYTN, DZIP1, E2F7, EBF2, ECM2, ECT2L, EDA2R, EDNRB, EFCAB6, EFCAB8, EFR3B, EGFL6, EGFR, EHF, EIF4E1B, ELF5, ELMOD1, ELOVL2, EMCN, EML1, EMP2, ENO4, ENPEP, ENPP1, ENPP6, ENPP7, ENTHD1, ENTPD3, ENTREP1, EPB41L1, EPB41L4B, EPCIP, EPHA10, EPHA2, EPSTI1, ERBB4, ERC2, ERICH6B, ERN2, ESM1, ESRP1, ESRRB, ESYT3, ETNPPL, ETV3L, ETV4, EVX1, EXD1, EXOC3L4, EYA2, EYA4, F10, F11, F3, FABP6, FAIM2, FAM107A, FAM124A, FAM135B, FAM149A, FAM163A, FAM186A, FAM186B, FAM221B, FAM47E, FAM78B, FAM9B, FANCD2OS, FAT2, FAT3, FBLIM1, FBN1, FBP2, FBXL2, FBXO27, FBXO47, FBXW10, FBXW10B, FBXW12, FCN2, FCRL4, FER1L5, FER1L6, FERMT1, FERMT2, FGD5, FGF1, FGF2, FGF5, FGF6, FGF7, FGF9, FGFR4, FHAD1, FILIP1, FKBP10, FLG2, FLRT2, FNDC7, FNDC8, FOLR1, FOXE1, FOXF1, FOXN4, FOXP2, FRAS1, FREM1, FRG2C, FRMD5, FRMD6, FRMPD1, FRMPD2, FRMPD4, FSD2, FST, FSTL4, FXYD3, FYB2, FZD4, GABBR2, GABRA3, GABRB3, GABRE, GABRG3, GABRP, GABRQ, GABRR1, GAL, GALNT15, GALNT16, GALNT8, GALNTL5, GALP, GAREM1, GARIN1B, GARIN4, GARNL3, GAS2L2, GCKR, GCM2, GCNT3, GDA, GDF2, GDPD2, GDPD4, GFAP, GHR, GHRHR, GJA5, GJB3, GJB4, GJB5, GJC1, GLDN, GLIS1, GLP2R, GLRA3, GLT8D2, GNG4, GOLGA6A, GOLT1A, GP2, GPC3, GPNMB, GPR137C, GPR156, GPR158, GPR173, GPR176, GPR179, GPR26, GPR45, GPR50, GPR83, GPRC5A, GPRIN2, GRAMD2A, GRB7, GREB1, GREB1L, GREM1, GRHL2, GRHL3, GRIA1, GRIA4, GRID2, GRIK3, GRIN2A, GRIN2B, GRM4, GRM5, GRM6, GRM7, GRM8, GSDMC, GSG1, GSG1L, GUCA1A, GUCY2F, GXYLT2, GYG2, GYS2, HABP2, HAP1, HECW1, HEPACAM, HEPHL1, HERC5, HFM1, HHIPL2, HHLA1, HHLA2, HIF3A, HMCN1, HMGA2, HMGB2, HMGCS2, HNF1B, HNF4A, HOGA1, HORMAD2, HOXB8, HOXB9, HOXC6, HOXC9, HPCA, HPDL, HPX, HRC, HRG, HRH1, HROB, HS3ST2, HS6ST2, HSD17B2, HSPA12A, HSPB7, HSPB8, HTR1D, HTR2A, HTR2C, HTR3C, HTR4, HTR5A, HUNK, HYDIN, IFI44, IFI44L, IFIT1, IFIT3, IGDCC3, IGDCC4, IGF1, IGF2BP1, IGFN1, IGLL1, IGSF1, IGSF21, IGSF9, IHO1, IL12B, IL13, IL17D, IL17RD, IL17RE, IL22RA1, IL23R, IL36R, ILDR2, INA, INHBA, INMT, INSRR, IP6K3, IQCH, IQGAP3, IQUB, ISG15, ISX, ITGA11, ITGA8, ITIH2, ITIH3, ITIH5, ITIH6, ITPRID1, IYD, IZUMO1, JCAD, KASH5, KBTBD12, KCNB1, KCNB2, KCNE4, KCNG4, KCNH1, KCNH5, KCNJ6, KCNJ9, KCNK1, KCNK16, KCNK17, KCNMB4, KCNS2, KCNS3, KCNU1, KDR, KIAA1210, KIAA1217, KIAA1549L, KIAA1755, KIF12, KIF17, KIF18B, KIF6, KIRREL1, KLB, KLF17, KLHL10, KLHL31, KLHL38, KLK10, KLK11, KLK13, KLK2, KLK4, KLK5, KLK6, KLK7, KNCN, KNG1, KPNA7, KRT12, KRT13, KRT14, KRT15, KRT16, KRT2, KRT24, KRT25, KRT27, KRT28, KRT3, KRT31, KRT33A, KRT33B, KRT34, KRT36, KRT37, KRT38, KRT4, KRT40, KRT5, KRT6A, KRT6B, KRT6C, KRT71, KRT74, KRT75, KRT76, KRT81, KRT82, KRT84, KRT85, KSR2, LACTBL1, LAMA1, LAMA3, LAMA4, LAMB4, LAMC2, LAMC3, LAMP3, LARP6, LBP, LCT, LCTL, LDB2, LDHC, LGI2, LGI3, LGR5, LHFPL1, LHFPL6, LHX6, LHX9, LIFR, LIMCH1, LIN28B, LINGO1, LIPG, LMO1, LMX1B, LONRF2, LPA, LPIN3, LPO, LRAT, LRCH2, LRGUK, LRIG3, LRIT2, LRIT3, LRP2, LRP4, LRP5, LRRC14B, LRRC15, LRRC2, LRRC36, LRRC49, LRRC55, LRRC74A, LRRC9, LRRN3, LRTM2, LSM3, LTK, LURAP1, LVRN, LY6K, LYPD6, MAGEA11, MAGEC1, MALRD1, MAMDC2, MAOB, MAP1B, MAP3K19, MAP6, MAPT, MARK1, MARVELD3, MASP1, MAT1A, MATCAP2, MATN2, MATN3, MATN4, MB, MCHR1, MEGF10, MEGF11, MEP1B, MET, MFAP2, MFAP5, MID1, MINDY4, MIP, MLIP, MLPH, MMD2, MMP16, MMP2, MMP28, MOBP, MOCOS, MOG, MOGAT2, MORC1, MOV10L1, MPP2, MPP3, MPP4, MPPED1, MPPED2, MRGPRX1, MRO, MROH2B, MROH9, MS4A10, MS4A15, MS4A4A, MS4A8, MTUS2, MUC13, MUC16, MUC17, MUC19, MUC22, MUC3A, MUCL3, MXRA5, MYBPC1, MYBPC2, MYCBPAP, MYH1, MYH13, MYH15, MYH2, MYH4, MYH6, MYH7, MYH8, MYL7, MYLK2, MYLK4, MYMK, MYO18B, MYO1A, MYO1H, MYO3A, MYO5C, MYOC, MYOM3, MYOZ3, MYPN, MYRFL, MYRIP, MYT1, MYT1L, NALCN, NAV2, NCKAP5, NCMAP, NCR3LG1, NCS1, NDST3, NDUFA1, NDUFB3, NDUFS4, NDUFS5, NEK2, NEK5, NEUROD2, NFASC, NKAIN1, NKAIN4, NLRP11, NLRP13, NLRP14, NLRP4, NLRP5, NLRP7, NLRP8, NLRP9, NMUR2, NNMT, NOS1, NOS2, NOSTRIN, NOVA1, NOVA2, NOX1, NOX5, NPAP1, NPAS2, NPAS4, NPHP1, NPHS1, NPNT, NPPA, NPR1, NPY1R, NR1H4, NR1I2, NR5A1, NR5A2, NRAP, NRCAM, NRG4, NRK, NRSN1, NRXN3, NSG2, NT5C1A, NTF3, NTM, NTNG1, NTRK2, NTRK3, NTSR2, NUP210L, NUTM1, NUTM2F, NWD1, NXN, OAS2, OAS3, OBP2B, OCLN, OCSTAMP, ODAD2, OGN, OIT3, OLFML3, ONECUT2, OPALIN, OPCML, OPN5, OTOA, OTOGL, OTOP1, OTUD7A, OVOL2, P3H2, P4HA3, PADI1, PADI3, PAEP, PAK5, PALM2AKAP2, PAMR1, PAPOLB, PAPPA, PAPPA2, PAQR5, PARD6G, PARVA, PASD1, PAX4, PAX7, PBK, PCARE, PCDH11X, PCDH19, PCDHA2, PCDHB16, PCK1, PCSK1, PCSK2, PDE10A, PDE11A, PDE1C, PDE6A, PDE6C, PDGFRA, PDILT, PDLIM3, PDPN, PDZRN4, PEBP4, PEG3, PEX5L, PFKFB1, PGC, PGLYRP4, PHF21B, PHKA1, PHLDB1, PIEZO2, PIMREG, PIR, PIRT, PITPNM3, PIWIL1, PIWIL2, PIWIL3, PKD1L2, PKDREJ, PKHD1, PKNOX2, PLA1A, PLA2G2A, PLA2G2C, PLA2G2D, PLA2G2F, PLA2G3, PLA2G4D, PLA2G4E, PLA2G4F, PLA2G5, PLA2R1, PLCB4, PLCE1, PLD5, PLEKHA4, PLEKHA6, PLEKHD1, PLEKHG4B, PLEKHH2, PLEKHS1, PLG, PLGLB2, PLIN1, PLP1, PLPP2, PLPP4, PLS3, PM20D1, PNLDC1, PNLIPRP1, PNMA2, PNMA5, PNMA8A, PNPLA3, PNPLA5, POPDC1, POTEF, POU2F3, POU3F2, POU6F2, PPEF1, PPEF2, PPM1E, PPM1J, PPP1R1A, PPP2R2C, PRAC2, PRAME, PRAMEF1, PRAMEF12, PRAMEF2, PRB2, PRB3, PRDM12, PRDM7, PRELP, PREX2, PRIMA1, PRKAA2, PRKAG3, PRMT8, PRND, PRODH, PRODH2, PROM1, PROZ, PRR23E, PRRG3, PRSS16, PRSS54, PRSS55, PRTG, PSG2, PSG3, PSG5, PSG6, PSG8, PSG9, PSORS1C1, PTCHD1, PTGR1, PTH1R, PTHLH, PTPN3, PTPN5, PTPRB, PTPRD, PTPRH, PTPRQ, PTPRR, PTPRT, PTPRU, PYGO1, R3HDML, RAB26, RAB3B, RAD21L1, RAI14, RALYL, RANBP17, RANBP3L, RAPGEF4, RASD2, RASL10B, RASL12, RASSF8, RBBP8NL, RBFOX2, RBFOX3, RBMXL2, RBP1, RDH12, REEP1, REG4, RELN, REM1, REN, RERG, RFLNA, RFX4, RFX6, RFX8, RGPD4, RGR, RGS22, RGSL1, RHBDL2, RHBDL3, RHBG, RHPN2, RIMKLA, RIMS1, RIMS4, RIPK4, RIPPLY3, RLBP1, RNASE2, RNASE3, RND1, RNF128, RNF150, RNF17, RNF212B, ROBO4, ROPN1, ROPN1B, ROR2, ROS1, RPL23, RPL26, RPL34, RPS6KA6, RPTN, RSAD2, RSPO1, RTBDN, RTL1, RTL9, RXFP1, RXFP2, RXRG, RYR3, S100A2, S100A7A, S100A8, SAG, SAGE1, SALL4, SAMD5, SAXO2, SCAND3, SCARA5, SCEL, SCG5, SCHIP1, SCN10A, SCN11A, SCN1A, SCN2A, SCN3B, SCNN1B, SCNN1G, SCUBE1, SCUBE2, SDK1, SDR16C5, SEC14L6, SEC16B, SEL1L2, SEMA6D, SERPINA10, SERPINA11, SERPINA12, SERPINA3, SERPINA5, SERPINE3, SERPING1, SERTAD4, SFTPA1, SFTPA2, SGCG, SGK2, SH2D4A, SH2D5, SH3D19, SH3GL2, SH3GL3, SHANK2, SHC3, SHC4, SHISA2, SHISA9, SHISAL1, SHROOM2, SIM2, SIX4, SLC12A3, SLC12A5, SLC13A2, SLC13A3, SLC13A5, SLC14A2, SLC15A1, SLC16A12, SLC17A3, SLC17A4, SLC17A8, SLC19A3, SLC1A2, SLC1A6, SLC22A2, SLC22A24, SLC22A3, SLC22A7, SLC22A8, SLC22A9, SLC24A5, SLC25A18, SLC25A27, SLC25A41, SLC25A48, SLC26A3, SLC26A4, SLC26A5, SLC26A9, SLC28A2, SLC2A10, SLC2A2, SLC2A7, SLC30A10, SLC30A8, SLC35F1, SLC35F4, SLC36A3, SLC38A8, SLC39A12, SLC44A3, SLC45A2, SLC47A2, SLC4A10, SLC4A11, SLC4A9, SLC5A1, SLC5A12, SLC5A4, SLC6A1, SLC6A13, SLC6A2, SLC6A20, SLC6A5, SLC7A14, SLC7A2, SLC7A3, SLC7A4, SLC7A9, SLC9A2, SLC9A4, SLC9C1, SLC9C2, SLCO1A2, SLCO2A1, SLCO2B1, SLIT2, SLITRK2, SMAD6, SMC1B, SMIM21, SMOC1, SMOC2, SMYD1, SNAP25, SNRPD1, SNTG2, SNX31, SOHLH1, SORBS2, SORCS1, SORCS2, SOST, SOX1, SP6, SPACA3, SPACA7, SPAG17, SPARCL1, SPATA3, SPATA31E1, SPATA31F1, SPATA31G1, SPATA31H1, SPDEF, SPHKAP, SPINK5, SPMAP2, SPO11, SPPL2C, SRARP, SRL, SRPX, SRPX2, SSC4D, SSUH2, ST18, ST6GALNAC5, ST8SIA2, ST8SIA3, ST8SIA5, STAB2, STARD13, STC2, STEAP2, STK31, STK32A, STMN4, STOX1, STOX2, STRA6, STRC, STXBP5L, SULF1, SULT1C2, SULT4A1, SUN3, SUN5, SUSD5, SV2B, SV2C, SVEP1, SVOP, SVOPL, SYCE1, SYCP1, SYN3, SYNDIG1, SYNDIG1L, SYPL2, SYT12, SYT13, SYT14, SYT6, SYT9, SYTL5, TAF7L, TANC1, TAS1R2, TAT, TBATA, TBC1D21, TBC1D26, TBR1, TBX15, TBX4, TBX5, TCF23, TCP11, TDRD1, TDRD12, TEAD1, TEAD4, TEKT1, TEKT3, TEKT5, TEKTL1, TENM2, TERB1, TEX11, TEX14, TEX15, TEX35, TF, TGM4, TGM5, TGM6, TGM7, THAP10, THPO, THSD4, THSD7B, THY1, TICRR, TIE1, TIMP3, TIMP4, TINAGL1, TINCR, TJP1, TLCD5, TLE6, TLL2, TLN2, TMC1, TMC2, TMC3, TMC7, TMCO5A, TMEM100, TMEM125, TMEM130, TMEM132B, TMEM151B, TMEM163, TMEM17, TMEM171, TMEM178A, TMEM179, TMEM213, TMEM247, TMEM266, TMEM82, TMEM98, TMPRSS11A, TMPRSS2, TMPRSS4, TNC, TNFAIP6, TNN, TNNI1, TNR, TOMM7, TOPAZ1, TOX3, TPH1, TPH2, TPTE2, TRIM15, TRIM29, TRIM31, TRIM42, TRIM54, TRIM55, TRIM63, TRIM67, TRMT9B, TRPA1, TRPC5, TRPC7, TRPM1, TRPM8, TRPV3, TRPV5, TRPV6, TSBP1, TSKU, TSLP, TSPAN1, TSPAN11, TTLL2, TTLL6, TUBA3E, TUBA4B, TULP1, TULP2, TXN, TXNRD3, UBE2QL1, UBE2U, UGT3A1, UGT3A2, UMOD, UNC13A, UNC13C, UNC5D, UNC79, UNC80, UNC93A, UPK1B, UQCRB, USH1C, USH2A, USP43, VASH2, VAT1L, VCAM1, VIPR2, VN1R1, VSIG10L, VSTM2A, VSTM4, VSX2, VTCN1, VWA3A, VWA5B1, WDR31, WDR64, WDR72, WDR87, WDR93, WEE2, WFDC1, WFDC3, WFDC5, WIPF3, WNK3, WNK4, WNT4, WNT8A, WNT8B, WSCD1, WSCD2, XDH, XG, XIRP1, XIRP2, XKR5, XRCC2, YAP1, YBX2, YOD1, ZBBX, ZDHHC15, ZFPM2, ZMAT4, ZNF215, ZNF334, ZNF423, ZNF454, ZNF488, ZNF492, ZNF534, ZNF560, ZNF610, ZNF667, ZNF677, ZNF704, ZNF705G, ZNF750, ZNRF4, ZP1, ZP2, ZPLD1, ZSCAN5C, ZYG11A
Column: 1471-2105-16-S13-S10-S4.xlsx-Gene_raw_remDup_75-CFTR

Genes (1677): A2ML1, AADACL3, AADAT, ABCA12, ABCA4, ABCA8, ABCA9, ABCC12, ABCC9, ABCG8, ABI3BP, ACADL, ACCSL, ACE2, ACMSD, ACOT12, ACOX2, ACR, ACSBG2, ACSM2A, ACSM2B, ACSM4, ACSM5, ACTC1, ACTL6B, ACTL8, ACTN2, ADAD1, ADAM11, ADAM12, ADAM2, ADAM32, ADAM7, ADAMTS12, ADAMTS14, ADAMTS18, ADAMTS20, ADAMTS8, ADAMTS9, ADAMTSL3, ADCY10, ADCY2, ADCY6, ADCYAP1R1, ADGB, ADGRB3, ADGRD2, ADGRF1, ADGRF5, ADGRG2, ADGRG4, ADGRG6, ADGRL2, ADGRL3, ADGRV1, ADIG, AFAP1L1, AFP, AGBL1, AGBL4, AGR2, AGXT2, AHRR, AHSG, AICDA, AIF1L, AIPL1, AK7, AK8, AKNAD1, AKR1B10, AKR1C2, ALB, ALDH1A3, ALDH1L1, ALDH1L2, ALDH3A1, ALDH7A1, ALK, ALKAL2, ALLC, ALPG, AMBP, AMER2, AMHR2, ANGPTL2, ANGPTL7, ANHX, ANK2, ANKFN1, ANKRD18B, ANKRD29, ANKRD33, ANKRD34C, ANKRD53, ANKRD62, ANO1, ANO2, ANO4, ANTXR1, ANXA13, AOX1, APOB, APOL5, AQP2, AQP4, AQP6, AQP8, ARFGEF3, ARHGAP28, ARHGAP36, ARHGAP40, ARHGEF15, ARHGEF16, ARHGEF25, ARHGEF38, ARID3C, ARL5C, ARMC9, ARMH4, ARNT2, ARR3, ARSF, ARSH, ARSL, ART4, ASAH2, ASB11, ASB9, ASCL4, ASIC2, ASPN, ASS1, ATP10B, ATP13A5, ATP1A2, ATP1B4, ATP5MJ, ATP6V0A4, ATP6V1B1, ATP8A2, AXDND1, B3GALT5, B4GALNT1, B4GALNT2, BARHL1, BARX2, BATF2, BCAS1, BCL2A1, BCL6B, BCO1, BDKRB1, BDKRB2, BEST3, BHMT, BHMT2, BMP7, BMPER, BMPR1B, BNC1, BPIFA1, BPIFA3, BPIFB1, BPIFB2, BPIFB3, BPIFB4, BPIFB6, BPIFC, BRDT, BTBD16, BTN1A1, BTNL2, C10orf53, C10orf90, C12orf56, C13orf42, C16orf46, C16orf82, C18orf63, C19orf81, C1QTNF7, C1QTNF9B, C1orf226, C1orf87, C1orf94, C20orf203, C22orf23, C22orf42, C2CD4D, C2orf72, C3orf70, C4BPB, C6, C7, C7orf57, C8A, C8B, C9orf152, C9orf43, CA10, CA12, CA5A, CA7, CABP1, CABP2, CABYR, CACHD1, CACNA1B, CACNA1C, CACNA1S, CADM3, CADPS, CAGE1, CALB2, CALCA, CAMK1G, CAMKV, CAP2, CAPN11, CAPN13, CAPN14, CAPN6, CAPN8, CARD16, CASQ2, CASR, CATSPERD, CATSPERT, CCDC148, CCDC158, CCDC190, CCDC197, CCDC27, CCDC3, CCDC33, CCDC38, CCDC40, CCDC60, CCDC63, CCDC68, CCDC80, CCL14, CCNB3, CD163L1, CD1E, CD207, CD276, CD5L, CDC20B, CDC45, CDCA2, CDCP2, CDH11, CDH13, CDH16, CDH17, CDH3, CDH5, CDH6, CDO1, CDSN, CDX1, CEACAM20, CECR2, CELA2A, CELA2B, CELA3B, CES3, CES5A, CFAP107, CFAP144, CFAP206, CFAP20DC, CFAP263, CFAP43, CFAP52, CFAP57, CFAP61, CFAP65, CFAP69, CFAP77, CFAP91, CFB, CFI, CGNL1, CHDH, CHGB, CHIA, CHL1, CHRDL2, CHRM4, CHRM5, CHRNA5, CHRNA7, CHRNB3, CHRNB4, CHST3, CIB4, CIBAR2, CIDEA, CIMAP1A, CIMAP1C, CIMAP3, CIROZ, CKM, CLCA2, CLCNKA, CLCNKB, CLDN10, CLDN14, CLDN18, CLDN19, CLDN4, CLEC4D, CLEC4M, CLMP, CLSTN2, CLUL1, CLXN, CMPK2, CMYA5, CNBD2, CNDP1, CNGA1, CNGA2, CNGA3, CNGB3, CNKSR3, CNTN2, CNTN3, CNTN4, CNTNAP4, CNTNAP5, COBL, COL11A2, COL12A1, COL13A1, COL14A1, COL15A1, COL16A1, COL1A1, COL1A2, COL21A1, COL22A1, COL23A1, COL25A1, COL28A1, COL2A1, COL4A1, COL4A5, COL4A6, COL5A1, COL6A3, COL6A5, COL6A6, COL8A1, COL9A1, COLEC12, COX16, CPA1, CPA2, CPA4, CPA6, CPB1, CPN1, CPNE4, CPS1, CRB1, CRIPTO, CRNN, CRX, CRYAA, CRYAB, CRYBB2, CRYM, CSF3, CSMD2, CSRNP3, CSRP2, CST9, CSTA, CTCFL, CTNNA3, CTSV, CTTNBP2, CXCL12, CYP11B1, CYP11B2, CYP19A1, CYP1A1, CYP26B1, CYP27B1, CYP27C1, CYP2E1, CYP2F1, CYP39A1, CYP3A4, CYP3A43, CYP3A7, CYP46A1, CYP4A11, CYP4A22, CYP4B1, CYP4F11, CYP4F2, CYP4F8, CYP4X1, CYP8B1, CYS1, DAB2IP, DAO, DAW1, DBI, DCC, DCDC2, DCDC2C, DCLK1, DCLK3, DCT, DCX, DDAH1, DDC, DDR2, DDX25, DDX4, DENND2B, DEPDC4, DEUP1, DGKB, DGKI, DHRS2, DIO2, DIPK2B, DIRAS2, DISP3, DLGAP2, DLL4, DMBT1, DMC1, DMGDH, DMRT1, DMRTB1, DNAH10, DNAH12, DNAH14, DNAH2, DNAH3, DNAH5, DNAH6, DNAH8, DNAH9, DNAI1, DNAI7, DNAJB13, DNAJB8, DNAJC5G, DNER, DNMT3B, DOC2B, DOCK1, DQX1, DRC11, DRC11L, DRC3, DRC5, DRD1, DRP2, DSCAML1, DSG1, DSG2, DSG3, DSG4, DUOX2, DYNC1I1, DYTN, DZIP1, E2F7, EBF2, ECM2, ECT2L, EDA2R, EDNRB, EFCAB6, EFCAB8, EFR3B, EGFL6, EGFR, EHF, EIF4E1B, ELF5, ELMOD1, ELOVL2, EMCN, EML1, EMP2, ENO4, ENPEP, ENPP1, ENPP6, ENPP7, ENTHD1, ENTPD3, ENTREP1, EPB41L1, EPB41L4B, EPCIP, EPHA10, EPHA2, EPSTI1, ERBB4, ERC2, EREG, ERICH6B, ERN2, ESM1, ESRP1, ESRRB, ESYT3, ETNPPL, ETV3L, ETV4, EVX1, EXD1, EXOC3L4, EYA2, EYA4, F10, F11, F3, FABP1, FABP6, FAIM2, FAM107A, FAM124A, FAM135B, FAM149A, FAM163A, FAM186A, FAM186B, FAM221B, FAM47E, FAM78B, FAM9B, FANCD2OS, FAT2, FAT3, FBLIM1, FBN1, FBP2, FBXL2, FBXO27, FBXO47, FBXW10, FBXW10B, FBXW12, FCAMR, FCN2, FCRL4, FER1L5, FER1L6, FERMT1, FERMT2, FGD5, FGF1, FGF2, FGF23, FGF7, FGF9, FGFR4, FHAD1, FILIP1, FKBP10, FLG2, FLRT2, FNDC7, FNDC8, FOLR1, FOXE1, FOXF1, FOXN4, FOXP2, FRAS1, FREM1, FRG2C, FRMD5, FRMD6, FRMPD1, FRMPD2, FRMPD4, FSD2, FST, FSTL4, FXYD3, FYB2, GABBR2, GABRA2, GABRA3, GABRB3, GABRE, GABRG3, GABRP, GABRQ, GABRR1, GAL, GALNT15, GALNT16, GALNT8, GALNTL5, GALP, GAREM1, GARIN1B, GARIN4, GARNL3, GAS2L2, GCKR, GCM2, GCNT3, GDA, GDF2, GDPD2, GDPD4, GFAP, GHR, GHRHR, GJA5, GJB3, GJB4, GJB5, GJC1, GLDN, GLIS1, GLP2R, GLRA3, GLT8D2, GNG4, GOLGA6A, GOLT1A, GP2, GPC3, GPNMB, GPR137C, GPR151, GPR156, GPR158, GPR173, GPR176, GPR179, GPR26, GPR45, GPR50, GPR83, GPRC5A, GPRIN2, GRAMD2A, GRB7, GREB1, GREB1L, GREM1, GRHL2, GRHL3, GRIA1, GRID2, GRIK3, GRIN2A, GRIN2B, GRM4, GRM6, GRM7, GRM8, GSDMC, GSG1, GSG1L, GUCA1A, GUCY2F, GXYLT2, GYG2, GYS2, HABP2, HECW1, HEPACAM, HEPHL1, HERC5, HFM1, HHIPL2, HHLA1, HHLA2, HIF3A, HMCN1, HMGA2, HMGB2, HMGCS2, HNF1B, HNF4A, HOGA1, HORMAD2, HOXB8, HOXB9, HOXC6, HOXC9, HPCA, HPDL, HPSE2, HPX, HRC, HRG, HRH1, HROB, HS3ST2, HS6ST2, HSD17B2, HSPA12A, HSPB7, HSPB8, HTR1D, HTR2A, HTR2C, HTR3C, HTR3E, HTR4, HTR5A, HUNK, HYDIN, IFI44, IFI44L, IFIT1, IFIT3, IGDCC3, IGF1, IGF2BP1, IGFN1, IGLL1, IGSF1, IGSF21, IGSF22, IGSF9, IHO1, IL12B, IL13, IL17D, IL17RD, IL17RE, IL22RA1, IL23R, IL36R, ILDR2, INA, INHBA, INMT, INSRR, IP6K3, IQCH, IQGAP3, IQUB, ISG15, ISX, ITGA11, ITGA8, ITIH2, ITIH3, ITIH5, ITIH6, ITPRID1, IYD, IZUMO1, JCAD, KASH5, KAZN, KBTBD12, KCNB1, KCNB2, KCNE4, KCNG4, KCNH1, KCNH5, KCNJ6, KCNJ9, KCNK1, KCNK16, KCNK17, KCNMB4, KCNS2, KCNS3, KCNU1, KDR, KIAA1210, KIAA1217, KIAA1549L, KIAA1755, KIF12, KIF17, KIF18B, KIF6, KIRREL1, KLB, KLF17, KLHL10, KLHL31, KLHL38, KLK10, KLK11, KLK2, KLK4, KLK5, KNCN, KNG1, KPNA7, KRT12, KRT13, KRT14, KRT15, KRT16, KRT2, KRT24, KRT25, KRT27, KRT28, KRT3, KRT31, KRT33A, KRT33B, KRT34, KRT36, KRT37, KRT38, KRT4, KRT40, KRT5, KRT6A, KRT6B, KRT6C, KRT71, KRT74, KRT75, KRT76, KRT81, KRT82, KRT84, KRT85, KSR2, LACTBL1, LAMA1, LAMA3, LAMA4, LAMB4, LAMC2, LAMC3, LAMP3, LARP6, LBP, LCT, LCTL, LDB2, LDHC, LGI2, LGI3, LGR5, LHFPL1, LHFPL6, LHX6, LHX9, LIFR, LIMCH1, LIN28B, LINGO1, LIPG, LMO1, LMX1B, LONRF2, LPA, LPIN3, LPO, LRAT, LRCH2, LRGUK, LRIG3, LRP2, LRP4, LRP5, LRRC14B, LRRC15, LRRC2, LRRC36, LRRC49, LRRC55, LRRC74A, LRRC9, LRRN3, LRTM2, LSM3, LTK, LURAP1, LVRN, LY6K, LYPD6, LYZL6, MAGEA11, MAGEC1, MAJIN, MALRD1, MAMDC2, MAOB, MAP1B, MAP3K19, MAP6, MAPT, MARK1, MARVELD3, MASP1, MAT1A, MATCAP2, MATN2, MATN3, MATN4, MB, MCHR1, MEGF10, MEGF11, MEP1A, MEP1B, MET, MFAP2, MFAP5, MID1, MINDY4, MIP, MLIP, MLPH, MMD2, MMP2, MMP28, MOBP, MOCOS, MOG, MOGAT2, MORC1, MOV10L1, MPP2, MPP3, MPP4, MPPED1, MPPED2, MRGPRX1, MRO, MROH2B, MROH9, MS4A10, MS4A15, MS4A4A, MS4A8, MTUS2, MUC13, MUC16, MUC17, MUC19, MUC22, MUC3A, MUCL3, MXRA5, MYBPC1, MYBPC2, MYCBPAP, MYH1, MYH13, MYH15, MYH2, MYH4, MYH6, MYH7, MYH8, MYLK2, MYLK4, MYMK, MYO18B, MYO1A, MYO1H, MYO3A, MYOC, MYOM3, MYOZ3, MYPN, MYRFL, MYRIP, MYT1, MYT1L, NALCN, NAV2, NCKAP5, NCMAP, NCR3LG1, NCS1, NDST3, NDUFA1, NDUFB3, NDUFS4, NDUFS5, NEK2, NEK5, NEUROD2, NFASC, NKAIN1, NKAIN2, NKAIN4, NLRP11, NLRP13, NLRP14, NLRP4, NLRP5, NLRP7, NLRP8, NLRP9, NMUR2, NOS1, NOS2, NOSTRIN, NOVA1, NOVA2, NOX1, NOX5, NPAP1, NPAS2, NPAS4, NPHP1, NPHS1, NPNT, NPPA, NPR1, NPY1R, NR1H4, NR1I2, NR5A1, NR5A2, NRAP, NRCAM, NRG4, NRK, NRSN1, NRXN3, NSG2, NT5C1A, NTF3, NTM, NTNG1, NTRK2, NTRK3, NTSR2, NUP210L, NUTM1, NUTM2F, NWD1, OAS1, OAS2, OAS3, OBP2B, OCLN, OCSTAMP, ODAD2, OGN, OIT3, OLFML2A, OLFML3, ONECUT2, OPALIN, OPCML, OPN5, OTOA, OTOGL, OTOP1, OTUD7A, OVOL2, P3H2, P4HA3, PADI1, PADI3, PAEP, PAK5, PALM2AKAP2, PAMR1, PAPOLB, PAPPA, PAPPA2, PAQR5, PARVA, PASD1, PAX7, PBK, PCARE, PCDH11X, PCDH19, PCDHA2, PCDHB16, PCK1, PCSK1, PCSK2, PDE10A, PDE11A, PDE1C, PDE6A, PDE6C, PDGFRA, PDILT, PDLIM3, PDPN, PDYN, PDZRN4, PEBP4, PEG3, PEX5L, PFKFB1, PGC, PGLYRP3, PGLYRP4, PGPEP1L, PHF21B, PHKA1, PHLDB1, PIEZO2, PIMREG, PIR, PIRT, PITPNM3, PIWIL1, PIWIL2, PIWIL3, PKD1L2, PKDREJ, PKHD1, PKNOX2, PLA1A, PLA2G2A, PLA2G2C, PLA2G2D, PLA2G2F, PLA2G3, PLA2G4D, PLA2G4E, PLA2G4F, PLA2G5, PLA2R1, PLCB4, PLCE1, PLD5, PLEKHA4, PLEKHA6, PLEKHD1, PLEKHG4B, PLEKHH2, PLEKHS1, PLGLB2, PLIN1, PLP1, PLPP2, PLPP4, PLS3, PM20D1, PNLDC1, PNLIPRP1, PNMA5, PNMA8A, PNPLA3, PNPLA5, POPDC1, POTEF, POU2F3, POU3F2, POU6F2, PPEF1, PPEF2, PPM1E, PPM1J, PPP1R1A, PRAC2, PRAME, PRAMEF1, PRAMEF12, PRAMEF2, PRB2, PRB3, PRDM12, PRDM7, PRELP, PREX2, PRIMA1, PRKAA2, PRKAG3, PRMT8, PRND, PRODH, PRODH2, PROM1, PROZ, PRR23E, PRRG3, PRSS16, PRSS54, PRSS55, PRTG, PSG2, PSG3, PSG5, PSG6, PSG7, PSG8, PSG9, PSORS1C1, PTCHD1, PTGR1, PTH1R, PTHLH, PTK7, PTPN3, PTPN5, PTPRB, PTPRD, PTPRH, PTPRQ, PTPRR, PTPRT, PTPRU, PYGO1, R3HDML, RAB3B, RAD21L1, RAG1, RAI14, RALYL, RANBP17, RANBP3L, RAPGEF4, RASD2, RASL10B, RASSF8, RBBP8NL, RBFOX2, RBFOX3, RBMXL2, RBP1, RDH12, REEP1, REG4, RELN, REM1, REN, RERG, RFLNA, RFX4, RFX6, RFX8, RGPD4, RGR, RGS22, RGS4, RGSL1, RHBDL2, RHBDL3, RHBG, RHOJ, RHPN2, RIMKLA, RIMS1, RIMS4, RIPK4, RLBP1, RNASE2, RNASE3, RNF128, RNF150, RNF17, RNF212B, ROBO4, ROPN1B, ROR2, ROS1, RPL23, RPL26, RPL34, RPS6KA6, RPTN, RSAD2, RSPO1, RTBDN, RTL1, RTL9, RXFP1, RXFP2, RXRG, RYR3, S100A2, S100A7A, S100A8, SAG, SAGE1, SALL4, SAMD5, SAXO2, SCAND3, SCARA5, SCEL, SCG5, SCHIP1, SCN10A, SCN11A, SCN1A, SCN2A, SCN3B, SCNN1G, SCUBE1, SCUBE2, SDK1, SDR16C5, SEC14L6, SEC16B, SEL1L2, SEMA6D, SERPINA10, SERPINA11, SERPINA12, SERPINA3, SERPINA4, SERPINA5, SERPINB13, SERPINB7, SERPINE3, SERPING1, SERTAD4, SFTPA1, SFTPA2, SGCG, SGK2, SH2D4A, SH2D5, SH3D19, SH3GL2, SH3GL3, SHANK2, SHC3, SHC4, SHCBP1L, SHISA2, SHISA9, SHISAL1, SHROOM2, SIM2, SIX4, SLC10A1, SLC12A3, SLC12A5, SLC13A2, SLC13A3, SLC13A5, SLC14A2, SLC15A1, SLC16A12, SLC17A3, SLC17A4, SLC17A8, SLC19A3, SLC1A2, SLC1A6, SLC22A2, SLC22A24, SLC22A7, SLC22A8, SLC22A9, SLC24A5, SLC25A18, SLC25A27, SLC25A41, SLC26A3, SLC26A4, SLC26A5, SLC26A9, SLC28A2, SLC28A3, SLC2A10, SLC2A2, SLC2A7, SLC30A10, SLC30A8, SLC35F1, SLC35F4, SLC36A3, SLC38A8, SLC39A12, SLC44A3, SLC45A2, SLC47A1, SLC47A2, SLC4A10, SLC4A11, SLC4A9, SLC5A1, SLC5A12, SLC5A4, SLC6A1, SLC6A13, SLC6A2, SLC6A20, SLC6A5, SLC7A14, SLC7A2, SLC7A3, SLC7A4, SLC7A9, SLC9A2, SLC9A4, SLC9C1, SLC9C2, SLCO1A2, SLCO2A1, SLCO2B1, SLIT2, SLITRK2, SMAD6, SMC1B, SMIM21, SMOC1, SMOC2, SMYD1, SNAP25, SNRPD1, SNTG2, SNX31, SOHLH1, SORBS2, SORCS1, SORCS2, SOST, SOX1, SP6, SPACA3, SPACA7, SPAG17, SPARCL1, SPATA18, SPATA3, SPATA31E1, SPATA31F1, SPATA31G1, SPATA31H1, SPDEF, SPHKAP, SPINK5, SPMAP2, SPO11, SPPL2C, SRD5A2, SRL, SRPX2, SSC4D, SSUH2, ST18, ST6GALNAC5, ST8SIA2, ST8SIA3, ST8SIA5, STAB2, STARD13, STC2, STEAP2, STK31, STK32A, STOX1, STOX2, STRA6, STRC, STXBP5L, SULF1, SULT1C2, SULT4A1, SUN3, SUN5, SUSD5, SV2B, SV2C, SVEP1, SVOP, SVOPL, SYCE1, SYCP1, SYN3, SYNDIG1, SYNDIG1L, SYPL2, SYT12, SYT13, SYT14, SYT6, SYT9, SYTL5, TAF7L, TANC1, TAS1R2, TAT, TBC1D21, TBC1D26, TBR1, TBX15, TBX4, TBX5, TCP11, TDRD1, TDRD12, TDRD6, TEAD1, TEAD4, TEKT1, TEKT3, TEKT5, TEKTL1, TENM2, TERB1, TERB2, TEX11, TEX14, TEX15, TEX35, TF, TGM4, TGM5, TGM6, TGM7, THAP10, THPO, THSD4, THSD7B, THY1, TICRR, TIE1, TIMP3, TIMP4, TINAGL1, TINCR, TIPE3, TJP1, TLCD5, TLE6, TLL2, TLN2, TMC1, TMC2, TMC3, TMC7, TMEM100, TMEM125, TMEM130, TMEM132B, TMEM151B, TMEM163, TMEM171, TMEM178A, TMEM179, TMEM213, TMEM233, TMEM247, TMEM266, TMEM82, TMEM98, TMPRSS11A, TMPRSS2, TMPRSS4, TNC, TNFAIP6, TNN, TNNI1, TNR, TOM1L1, TOMM7, TOPAZ1, TOX3, TPH1, TPH2, TPTE2, TRIM15, TRIM29, TRIM31, TRIM42, TRIM54, TRIM55, TRIM63, TRIM67, TRMT9B, TRPA1, TRPC5, TRPC7, TRPM1, TRPM8, TRPV3, TRPV5, TRPV6, TSBP1, TSLP, TSPAN1, TSPAN11, TTC6, TTLL2, TTLL6, TUBA3E, TUBA4B, TULP1, TULP2, TXN, TXNRD3, UBE2QL1, UBE2U, UGT3A1, UGT3A2, UMOD, UNC13A, UNC13C, UNC5D, UNC79, UNC80, UPK1B, UQCRB, USH1C, USH2A, USP43, VASH2, VAT1L, VCAM1, VIPR2, VN1R1, VSIG10L, VSTM2A, VSTM4, VSX2, VWA3A, VWA5B1, WDR31, WDR64, WDR72, WDR87, WDR88, WDR93, WEE2, WFDC3, WFDC5, WIPF3, WNK3, WNK4, WNT4, WNT8A, WNT8B, WSCD1, WSCD2, XDH, XG, XIRP1, XIRP2, XKR5, YAP1, YBX2, YOD1, ZBBX, ZDHHC15, ZFPM2, ZMAT4, ZNF334, ZNF423, ZNF454, ZNF488, ZNF492, ZNF534, ZNF560, ZNF610, ZNF667, ZNF677, ZNF704, ZNF705G, ZNF750, ZNRF4, ZP1, ZP2, ZPLD1, ZSCAN5C, ZYG11A
Column: 1471-2105-16-S13-S10-S4.xlsx-Gene_raw_remDup_50-CFTR

Paper: PMC4597324 (part 9 of 10)
